Paper: PMC11717699
Source: Rummagene, which extracts columns of genes from supplementary tables. Genes are given as human symbols even where the study used another organism, and not in the table's order.

Column: 41375_2024_2456_MOESM4_ESM.xlsx-AML_genes_miR-196b_targets-Supplementary_Table_1_Identification_of_AML_assoicated_genes_regulated_by_miR-196b
Genes (712): TTLL7 RIOK3 OTUD6B SNX13 CHRD BRAF LCOR POLR3D ADAT1 LPXN FGD6 PDCD10 CPLANE1 PDE2A RICTOR SLC31A2 MTHFD2L ELK4 RTL8C SLF2 ACP6 SNTG1 DAPK2 SMCR8 DMPK KDM5A SMARCC1 ADCY9 XYLT2 KCTD21 GLRA1 SERPINE1 KCNV1 SYNCRIP C1GALT1 CDC25A HDAC9 TGFBR3 PAPOLA GPCPD1 NR6A1 SLC49A4 ZNF804B BEND4 NTN4 MBNL2 FHIP1A FAM241A SENP6 CDC7 ELAVL4 PARD3B ZEB2 ZBTB26 NCS1 DNAJC25 TSPAN12 OPCML ELMOD2 BCO2 METTL17 RAD23B ATP8B4 BACH1 KCNJ2 ZNF280D NUP155 LAMA4 GSPT1 DAZ2 LRGUK HABP4 DMTF1 DCP2 PCDH19 RGL2 PARS2 RASGRP1 VSNL1 RDX ZNF24 ITGAV SOCS4 TAOK1 RGS17 TMEM161B SLC9A6 RSPH10B GGCX LRIG3 APOBEC4 YY1 RPGRIP1L ONECUT2 ATRNL1 POTEE CERS5 E2F7 HOOK1 CELF2 DAZ4 DOC2A TRMT1L NAALADL2 FUNDC2 PRR23A CTPS1 LIFR XAF1 TTN PPP4C SAMD8 FKBP6 C2CD2L CBFA2T3 GPC4 CTSO PTBP2 APOL6 TTC6 FKTN AHR ERBB2 EPS15 MTMR14 TMTC3 SLC5A11 PPP1R16B RANBP10 PHF20 EIF2S2 PRUNE2 CT45A2 ELMO2 SMAD6 HLF IGDCC4 COL8A2 GPRASP1 GCNT4 CCND2 PLCH1 TBPL1 CDV3 PARP8 COL1A2 SLC25A22 MMS22L DNAI4 DIAPH2 TKTL2 UBR5 FBXO27 PPP1R15B CDC73 PPP6R2 PAQR3 SPTSSA KCTD2 ZNF689 MRC1 VCF1 SLC41A2 SLC9A2 RPS15 FAXC CDH8 SCRT2 BZW1 SFMBT1 SLC2A12 AAK1 POLE CPEB3 CCM2L AJAP1 DCAF15 FGF14 GALNT7 SLC9A5 ZFYVE26 ARHGAP28 BCAT1 ZNF248 VPS33A LPP KMT5A RUFY3 TMEM144 SYMPK FZD3 EEA1 EPHA7 IL10RB ANKRD49 BACE2 DERL2 ACVR2B GDF3 ERGIC2 LONP1 GLTP PAPOLG EEF2K NRAS MASP1 CTDSP2 PDE7B MRRF ENTPD4 RBM12B TTLL4 CT45A5 EEIG2 FRMD4B RGPD8 AKNA ELF4 GTF2A1 ITPRIPL2 ING3 ZMYM3 TDRD6 NEO1 NECTIN3 PRTG CD86 HMGA2 IGF1 TESPA1 ABCC8 SALL3 CPD PBX3 KCNQ5 FRRS1L FMO2 RCC2 MBD5 RBM25 CDK8 SLC25A35 PSMB2 LETMD1 ITGB6 CCDC7 TMX1 DAZ1 LRP4 FOXRED1 HOXA7 PIGU KMT2E UBE2G2 OSMR ZCCHC3 KMT2C USP15 PTPRG ZNF281 SREK1IP1 CCL15 HIP1 MECP2 KLHL23 DDX19B THSD7A SLC22A6 BBX SNTN AFF2 ITPRID2 MKRN1 UBXN7 NYNRIN QTMAN BMP8B ACER2 ZNF773 LONP2 PSME4 MAST4 AKAP6 PANK2 AUH TRMT10A NME4 CPA3 COL3A1 PSMD11 CTBS SLC30A6 SPRED1 SNX16 TRIQK PRKG1 HOXB8 NEDD4L LHX9 ADGRL3 PSENEN PLPP6 SLC8A2 PFKFB3 BCL11A SNTB2 PRSS12 DPY19L4 ICOS ZRANB1 MED28 TOX3 GLUL CDYL MOGS PALD1 TSC1 RXFP2 PRDM5 ARPP19 ARHGAP8 PTGR1 ASAP1 SRP9 ING5 CALM3 MTMR3 NLGN1 SDR9C7 NSD1 POU2F1 SOX12 DOCK3 PLN POTEG MRPL45 EPB41L4A MAP4K3 PAPPA STOX2 CLCN5 AZI2 DNM3 SDHD SORCS1 LGALS8 MINAR1 ATP1A2 IMPG2 PDE11A WIPF2 RLIM SPINDOC RPP25L XKR4 FAM53C KLRB1 PABPC1L2A ARHGEF15 BRWD3 TMEM196 NOL4L NME9 BLOC1S6 MSI2 SLC25A37 FBXO21 TYRP1 RTL8A RUFY1 CDKN1B ZBTB10 NHLRC2 ARHGEF38 DICER1 WDR73 INTS14 LRRC23 LIN28A ZBTB39 KCNS2 GAREM2 CCDC39 LSAMP ZNF395 FAM135B KHDC1 PCYT1B ZNF208 EDNRB NR2C2 HOXA9 TMEM245 CEP350 SRL TMEM143 HOXB6 TRERF1 UCKL1 CTSH PLEKHA8 RDH11 PDGFA FNIP1 B3GNT7 YOD1 ARSJ STAT3 HOXB1 TAFA5 RIMOC1 PBX1 IGF2BP1 PPT2 PPL KLHL42 AQP4 RGPD1 MAL NOP9 UGT3A1 GAN CDR2 ZNF200 DORIP1 COL1A1 IFIH1 NDUFC2-KCTD14 ERI2 WDR25 SDCBP ZDHHC21 CFHR5 SOCS2 SOX11 NBPF12 SCHIP1 RSBN1L PLEKHA3 MAP3K21 UBE2W BTF3L4 TTC21A APBA1 LPAR3 HACL1 CDC20B TMOD2 CREBL2 MARS2 SCRT1 MYH15 UGT2A1 PACRGL PORCN IBSP GYG2 FASTK TNFSF12 USP48 CDC34 NEURL1B ATF6 NEK10 PARD6B DOK6 SFT2D3 EXOC5 OTX1 SNX24 CCDC47 CNOT2 SUDS3 ERLIN2 UHRF2 AP3M1 FAM162A ABL1 TRMO SLC35D1 OCEL1 NXPE3 TNPO1 CACNA2D1 GPNMB GATA6 NAV2 KLHL15 ABCB9 CASK GDPD4 TMEM121B P2RY1 RAVER2 RALBP1 ZNF354B SLC7A8 EPC2 FBXO45 HOXB7 CYP2U1 ZBTB37 STARD13 TRMT13 RNMT MTCL1 HOXC8 PLIN2 DENND6A TRIM71 ERG RPS27A COL14A1 ARFGEF1 EXOC8 FAM110B FRMD5 CCNJ LRRC17 POLR2D NDUFAF4 GALNTL5 LIN28B PEG10 PRLR CRHR2 COL24A1 DCDC2 PDGFRA C9orf40 MIEF1 CFAP299 HSPA4L SHOC2 NBPF9 NAP1L1 GAS7 SULT2A1 GNPTG SLC31A1 PDE1A IQCJ-SCHIP1 SLC35D2 LRRC4B KLHDC8B DTWD1 FCRL1 LARP4 ZNF462 PARP6 RARS1 SERP1 STT3A SEMA3A ANAPC4 ZNF710 RNF10 USP31 MAOA XKRX STEAP2 TSPAN18 PLPPR5 IFT57 GRPEL2 TMEM87A HP1BP3 ARHGAP20 FAS WDR37 PDE12 ABI2 RBPJ RNF20 DNAJC10 ZNF516 RTKN2 EYA4 NKAPD1 FAM222B ACTR10 MRS2 TBC1D12 SNAP91 GRIK5 MANEAL SAP30L FCRL4 CCDC126 TNRC6A LRP1B RGPD6 EPB41L2 MAPK1 RAB29 SCCPDH ZMYND11 UGT2A2 ZNF652 KRTAP24-1 CNGB3 FLRT1 MGAT4A KPNA4 ZNF385D CALM1 S1PR1 POTEM ABL2 ONECUT1 GUF1 DUS4L ZG16 TEAD3 LRIG2 ZNF704 BIRC6 PRICKLE1 MAPK8 SLU7 DAZ3 PAX7 KHDC1L NRXN1 MAP3K1 GALC NRK REPIN1 HOXA5 PLEKHA2 YIPF6 LHFPL2 IGF2BP3 USP53 HID1 SSR1 GPR156 LONRF3 LIX1L SFSWAP ZNF507 WNT2B SF3B1 MARCHF7 CDIN1 LCORL TTL DIP2A ACTB BRAP ENOX1 TRHDE KCNJ6 ALDH1L2 NEMP1 SMURF1 RANBP2 DYRK2 SLC26A4 TRANK1 SYT9 ADAP2 KATNBL1 RSPO2 LDOC1 SLC38A4 ACVR1C KCNJ13 RGPD5 SH3TC2 AURKB PRELID2 ROCK1 RAP1GAP2 HAND1 LRRTM3 EIF2AK1 RSPH10B2 A2ML1 NUP58 DDX19A MAGT1 BNC2 MAST1 HDX EBF1 POMT2 DIMT1 ZNF473 KCNC2 HMGA1 CAPRIN2 PPARGC1A LTN1 KLHL4 MRPL39 CPM CYP1A1 MTRES1 ACSL6 RAD9B SUV39H1 FOXP2 FNDC3A IQCH CHIA RASSF3 TRPM3 FAM135A NHS SRD5A3 DFFA

Column: 41375_2024_2456_MOESM4_ESM.xlsx-AML_genes_miR-196b_targets-Unnamed_2
Genes (2323): OPCML WRN CRYBG3 TLR6 SHROOM1 KIAA0319 SIRAL1 BBS1 TSC22D2 SGPP2 MCTS2 GAB3 KLHL32 RGS2 STRBP GCNT4 AKT3 TNS3 FANCI IPMK PLK3 RARS2 VPS13B SMG7 CA5A GNGT1 CDC42BPA GREB1L CCDC30 ZC3HAV1 SPOPL CYP4X1 SLC38A11 LAMP5 POU2F1 CHIC1 KIAA1210 RASSF2 MCM9 SLC25A36 SETD5 ARHGEF26 NAIF1 SPON1 GPR21 MROH1 PNOC EDN1 PDGFRL RAPGEF6 C10orf120 CIT MLLT3 MC1R MEF2A ETV6 CCDC171 FOCAD TRIP4 ZDHHC5 FMN1 WAC CHM EFCAB12 NFKBIZ ECHDC2 CASK MCPH1 GNG3 VAV2 FRY NF1 ACER3 PLEKHM3 SLC5A3 DIXDC1 KIF5B MAML1 LPL DDX5 ENOX2 TANGO2 CTBP2 DPYSL2 PIEZO2 ZMYND8 TMEM33 NR2E3 RIF1 BUD31 PITPNA SAP30BP CDH3 APOD PDPK1 TET3 PLA2G4E MED13L FBXW2 PSCA PRR15L NUAK2 TAC4 SIAH2 CCNL1 MIDN ALDH1A3 CALCRL ZNF609 ABR EPN2 MTO1 AASDH HAL CCNC EIF4A2 NKAIN2 GABPA OSM TMEM126A GUCA1B SLC9A7 DNAJB6 CHRNA5 SEC24A TGIF1 RTN2 ANKRD50 EXT1 RPE TM9SF4 FOLR1 HLTF SLC12A8 MAPRE2 ESRP2 WDR7 STAG1 SEC24B TBCE VAMP4 SLIRP EHMT1 YTHDF3 WFDC3 JPH3 BICC1 TNRC6B SALL1 TIAM1 LRRTM2 COL27A1 SLX4IP GTF2H2 APPL1 EIF2AK2 CHD9 PLCD4 TRIM24 AP3B1 ZHX3 CASC3 CLDN25 EOGT DNAJC18 ZNF800 SFXN5 SLU7 SLC35A3 VPS13C DMGDH AGL MFAP5 GPR82 SIRT1 CCNT2 DTX3L IFNGR2 USP37 DNMT3A RREB1 TCF7L2 MMEL1 CD4 ZBTB20 CDC73 LRRN4CL FOXK1 TET2 C2orf76 E2F7 MAP3K7 CST6 CREB1 THAP1 TULP3 SLC35E1 APOL6 TBL1XR1 DVL2 ROCK1 SLC23A2 VPS13A CAPZA2 OPHN1 NOS1AP ACACA CPM PHLPP1 CERKL ZNF473 CSPP1 RBM48 UGGT1 OPRM1 EBF1 JMJD1C ZFAND2A PELI1 DENND1A CCDC167 RND3 USP7 HPCAL4 SLC25A25 CXCL11 ITGA9 PPP1R12A CDC14A PCNP ZNF655 KATNAL1 ZMYM6 OTUD4 FNIP1 PPP1R12B CSRNP3 CAMSAP2 TIMELESS ADAM28 PHIP HECTD2 CCDC15 TFAP2A NBAS ADAM22 BMP7 NAA35 USP15 KLHL35 MAFK PARD3 MALT1 MCMDC2 CLASP2 METTL16 WNK1 N4BP2 MCTP1 PRDM2 MPP3 C6orf47 ARHGAP15 MED13 ASXL2 C1orf56 POLA1 ZNF446 ARID2 NRXN1 TLN1 P2RY13 TLR4 RBM15 SHC2 RNF38 YPEL1 DROSHA TBC1D14 RGS9 MAMSTR TRPM7 GPATCH8 TTLL3 SND1 SUB1 SYNE2 PPP1R3F BTC CHD1 KBTBD8 GFPT1 CTNND2 ZFP62 HELZ AANAT CEP112 SHISA3 ARAP2 L3HYPDH TCP11L1 LRRC27 MAP3K2 MDN1 PBX1 SASS6 NAA25 TRPS1 CEP57 SETDB2 AFF1 PATE2 GDF11 GARNL3 DZANK1 PDZD2 TLE4 CSN3 ZBTB10 UBR1 PIK3C2A COL10A1 GGNBP2 DUSP10 DMTF1 MUL1 TIMP3 RAB11FIP2 IER2 RMDN1 WDFY4 NBEAL1 SLC35D1 SYN3 PCDHGC4 PSMB11 FKBP15 DDX60 POLDIP3 NIPAL3 ZNF25 S100G FADS6 SKA1 CDK5RAP2 IRF2BP2 ATF1 CLK4 ZDHHC21 TMCC1 RSPRY1 DKK4 BARD1 TBX6 NFATC1 CCDC60 PTBP2 NCKAP5 EEPD1 VIPR1 CRB1 ABTB2 USHBP1 COG5 TEX14 LIF UHRF2 TMEM245 PIK3C2B ARFGAP1 TTLL9 PHC1 RAVER2 AKR1D1 AIRE CELF4 MESP2 USP33 VWA7 ADO NEDD4L PTBP3 HUWE1 SLC20A1 EZH2 SCN3A MRPL48 WDR81 STAM2 KANSL1 SLC44A1 BTBD6 RARB SLC4A1AP PDSS1 UBAP2 PEX10 EPHA5 GPBP1 SIX6 GUCD1 CECR2 POGZ SIK2 ZCCHC2 EGR2 BAZ2B XKRX PAPOLA BBS5 ZFAND5 SLC15A3 PNPLA8 HIVEP2 INPP5F PRRG1 LRRC2 CD40 GPAT2 SPAG9 ALG13 TMEM150C EIF1 RSF1 RAPH1 ZCCHC7 ZBTB8B OOEP NFE2L1 SOAT1 WASF2 LRRC39 PAXBP1 ZFYVE28 MBNL3 MLPH FEM1C GLYAT TTC19 TEX12 PPP1R9B NANP GPR183 GCC2 RCBTB1 ARID5B FSCN1 TMEM47 FAM107A ITGA4 VIL1 GLS TOX4 ZEB2 C18orf54 BIRC6 CHKA XPNPEP2 ARID4A UPB1 WBP11 PRR12 HTR2B SUMO2 TMEM132C PPP2R2D TTBK2 CDH17 SUPT7L HIVEP3 BACH1 UNC5C UBN2 PDHX ST6GALNAC2 MRPS18C EPCIP BMPR2 PRKDC CMBL XPA SQSTM1 KANSL1L IQCC VWA5A ATE1 CRYBA1 C20orf173 RAD51B RBMS1 NFIB PARP4 LRP2 TMEM190 OMG CREB5 ALG11 TBCK R3HDM2 HK2 CMPK1 IKZF1 SLC13A4 PHC3 CREBBP UBAP1 PSMD11 GPCPD1 ZNRF2 DSG2 EVC NSMAF TRIP12 PIWIL4 CRTC1 DLGAP1 SAT2 SP1 RUFY2 KCNAB2 AHR AP4E1 SENP7 SNAP23 ST8SIA1 YWHAG EMC9 SSBP2 CYB5D2 SEZ6 DRC8 APPL2 CFLAR FAXC CCDC174 DDIT3 TMEM184A VAV3 SIMC1 CDKAL1 INSRR BAIAP2L1 PMPCB DECR2 AFF2 VPS39 PIK3CD ASTL VPS37A CFHR1 SYP NUFIP2 PCDHB5 POU1F1 SLC41A2 SYT13 CRP GLIS3 PHKB VRK2 PTPRD CD69 INTS2 CLCN1 UNC93A VASN NR4A2 ARHGAP21 ARNT LMTK2 SRRM3 OSBPL9 MBNL1 TCOF1 UBE3A CEP120 CLVS1 CEP290 ESPNL CXCR2 LPAR1 HYAL3 SHPRH KAT2B HTR1D TMCC3 PARG CUL5 PROCA1 MTMR7 PABPC1 MRE11 BEAN1 SRP72 TMEM230 KCNA7 CUL4A AMBRA1 CHD8 ENPP1 STAG2 EML1 PURG BTAF1 AKAP10 CLEC1A UCN2 KATNAL2 VAMP1 SPATA6 TSPYL4 ARFGEF1 NUBPL SAMD8 TRAF3 TULP1 LCORL BTBD10 TNFSF15 TIPARP TRIM65 SMPD3 ZNF770 MNT LRRC8A KCNAB1 PBRM1 UBC DHX40 SUCO SLC5A12 RARA OXT TMEM255A PIGZ HSPBAP1 MRPL1 CHN2 FXYD4 NSG1 IFT88 STIM2 AMMECR1 MAPKAP1 ADHFE1 IL27 EXOC5 UGT1A5 N4BP2L2 BTNL2 FGF8 CENPQ CEP85L LRRC8E NPEPPS NAV1 NGFR CCSER1 SLC2A9 CERS6 NTRK2 GLP2R ACSL4 TIGD4 ATP6V0D2 ZNF148 MAP3K5 EYA3 LRRCC1 ST7L TPGS2 DQX1 ESCO1 KIAA0319L NFE2L3 CCL28 EDIL3 STRN KIAA0408 MYCBP2 ARID1A WFDC12 KCNQ5 PTPN1 RAB22A GTF2H1 NRF1 DPP6 DENND5B RGSL1 SMYD3 ING3 SHH TNFAIP3 RGS22 KCNMB1 LIX1 RUNX1 TRIB1 PLK2 SMTNL2 APOF SOX9 CBL TOP1 BEST1 TMEM91 ANKHD1 ZFP92 PDZD4 ARL4D COX7A1 PIKFYVE IFITM10 CLCN7 APOLD1 UGGT2 TMEM135 DMXL1 EPS15 GJD4 EHD4 PSD3 ASPH VWA3A STRC NR4A3 TNIP3 OLFM2 COL17A1 PAK2 PLEKHD1 LRP2BP ASB3 PDE4B NFATC2 FNBP1L DGCR8 TET1 ZDHHC14 KIRREL3 BSDC1 GSTO2 EIF4E1B JUND ARMC2 KDM1B TNF CEACAM20 RRM2B CELF2 TMEM253 PTGER4 ALOX15B CAPRIN2 DEFB136 STK4 TSPYL1 HIPK4 KBTBD2 NKX1-2 GHRL TLCD2 OMD BOLL DLX6 SSH2 NECAB3 C12orf71 ASB11 USP3 PDE6H CELF1 TAF1 SVIL NAA16 MBD5 FOXO1 CYB5R4 CELA3B HECW2 DNAJB14 GFPT2 C16orf90 RALGAPA2 CYCS TRIM25 RDH16 GRIP2 TMEM168 ZNF326 TRA2B UAP1 ACTR2 DENND2C SPRED3 LY6H KIAA1328 ZFP36 CPEB3 TRIM43B TMTC2 CPEB4 LUZP1 PAM AGO2 LRRC24 ABI1 CCDC169 YBEY GADL1 SNX16 HMGCR EME2 CHD2 SAMD1 AMN1 GLCCI1 CSDE1 IQCH CDK15 GDAP2 APBB1 ARID1B RHPN2 TMED5 ORM2 ERGIC2 ALG6 ERCC5 PHKG1 TTC17 RASGEF1B CCDC88A CHD6 NDEL1 TRAPPC8 KIAA0586 CREM TPR VCPIP1 NCOA7 FNIP2 ZNF516 FARP2 AXL ARF4 XRCC4 TTLL1 KAT6B FOXR1 WDFY3 PP2D1 DLL3 TMEM170B CDK12 THOC2 RNF150 EP300 ZRANB3 NFIA MACF1 KCNJ5 MAPKBP1 CSNK1A1 COG4 CEP128 ECT2 SLC17A5 CEPT1 IL18BP PPP2CA UGT3A1 NUP98 RUSC2 SKIL INTS12 PHF21A CSNK2A1 PLCB4 INTS8 UBASH3B ATP6V0A1 APC2 MYH9 SLC9A9 LTBP2 YAP1 WDR44 C10orf90 CSMD3 FOXO3 DYRK1B YWHAE UBE2V2 CLCN3 SDCCAG8 NRK IZUMO1 ITSN2 SLCO1B3 MDM2 MS4A7 LAMB1 PAQR6 EIF4G2 SEMA3C PDE6G CIC LCOR SLC25A18 PXMP4 BFAR SNRK PTPN4 BPTF DENND1B KLHL31 RC3H1 TANC1 EGR1 CAAP1 ZDHHC17 EXD1 WTAP USP9X GMEB1 METTL5 CCL4 DPM1 HUS1B TOB2 ERRFI1 KCTD4 PARVA WDR38 CCDC97 KCNJ13 GNB1 NKD2 RAB11FIP3 ANKLE2 AKAP13 CRTC3 CADM3 ZNF248 SMC4 HSD3B2 APOOL ZMAT1 FAM161A SVEP1 NUP160 RNFT2 MAPK6 DHDH PPP3CA SAP18 CAPS2 TLE3 KAT6A TEAD2 WIPF3 NCOR1 CENPI PLD1 BRSK2 DAO OCSTAMP SLC25A14 AP3B2 FBLIM1 RPL31 MCCC1 GALNT15 AKAP5 GIGYF2 ZC3H12A TOR1AIP1 TMEM126B FOXP3 SKAP1 SAG ABHD2 CD44 SPG11 TXNDC16 CXCR6 ESRRG MTMR1 MED18 USP22 SRR CLEC16A STOX1 RAB14 SPIB PTP4A1 NR4A1 UBTD2 GATA4 SETX ZBTB40 SDCBP SAMD9L NEK1 RNF141 FAR1 SCLT1 HR MCL1 KIAA0040 FSTL1 ASCL4 CCL11 LENG9 LOXL2 CDC14B RAD54L MYH7 SP2 C15orf62 CWF19L2 PAPOLG NRIP1 KIF1B RPS6KC1 NBR1 AGTR1 TRIM50 CPNE9 DLEC1 CLK1 SLC30A1 MRPL17 PROKR2 PNRC1 TP53BP1 ARID3A CKAP5 RNF157 NCALD PAX6 KLF11 ZBTB37 GSK3B JAM3 RERE TENM1 MOV10 TSPAN18 FAM227A HOMER1 TNFRSF10B PVR CNDP1 KLRD1 REV3L CLEC1B CNNM4 USP42 UBE2U NECAB1 CCR4 SERPIND1 STK36 DCBLD2 AHCYL2 OGN PPP3CB YLPM1 C1orf115 FNDC3A COL4A3 BTBD16 DHTKD1 UBR4 PIH1D2 LCLAT1 RSPH9 FAM193A PRG4 CLEC4G NOTCH2 GJC3 TCTN2 MDK MAP2K4 YJEFN3 CNOT4 RBM41 BAZ1A MASTL UNC5D USP50 PLSCR2 KLF4 ELK4 SLC25A43 EPG5 ADGB RAB23 TNIK SLC16A6 TOPORS ZSCAN20 PIP4K2B AFTPH LEFTY2 BMP2K HMGN1 KLHL28 CHRNB4 PTPRJ FBXO46 DNAJC28 GSDMA NHLRC3 YTHDC2 SLC16A11 MAP4K5 LIPH FARP1 ALCAM HERC3 TRIM17 GGCX SEPSECS RHBDL2 CCDC82 SLCO3A1 CAGE1 MAB21L2 PTCHD1 NIPBL PTGS2 KDM5A ANKRD13C RHOC GAL3ST3 CHPT1 BCL2L11 RGS20 INO80 KHDRBS1 DCST1 SLC7A14 CSF2 COL26A1 HELLS HOXA3 RALGAPB GNAZ CNTF LMNB2 RNF180 HDAC4 PRKCI TRAM1 INPP4B DOCK2 STYX ALKBH1 SACK1A SF1 SLC6A2 TNRC6C HMOX1 TTLL5 SLC15A5 ZC3H10 ACP2 CNGA3 RPRD1B RLF PTGES3 HNRNPU STAB1 GRIN1 ZNF382 CLTC ELMOD2 CLRN1 B3GALT2 HIVEP1 IFNK WDR72 NMRK2 MEDAG DENND2A NSD1 PCSK2 ERMN SLC30A9 L3MBTL1 HHAT RBM6 TTC3 F8 KCNK7 LMLN CNOT6L TNKS2 RASAL2 TUBGCP4 MED1 SLC25A29 SRGAP3 SCG5 ZFYVE26 NUDT1 SERPINE3 ELAVL1 CCNT1 DHX36 DUSP16 IL4I1 LRRC4 PIBF1 OVGP1 WNT4 COLEC12 ATP13A3 TGFB1 COL18A1 PHACTR2 DNM3 CXCL5 ZNF575 SLC18B1 KPNA6 ABHD12B IPCEF1 USP34 AGTPBP1 ARG1 MBTD1 PAG1 MREG TMEM62 INTS6 MBOAT4 FRMD4B YTHDF2 PLEKHB1 FGD1 MOB3B ZBTB4 ITCH LPGAT1 SNAI2 ZNF750 LNPEP NEXN EVA1C CAPRIN1 NKIRAS1 PIAS1 AFAP1 NAA30 KPNA4 SERTAD2 VEZT ATP8B2 TLDC2 ZNF644 TTPAL EXOC6 EML6 SGPL1 HERC1 ZNF367 SIN3A HNRNPUL1 CDH23 ENTPD7 MTHFS SSBP3 VMP1 CDK14 ZSWIM6 RMI2 FBXL22 PMAIP1 P4HA2 STRA8 DOCK8 MICAL3 DNAJC13 ANKFY1 OTOA TMPRSS11D CBFA2T3 LPIN1 GPR87 ELL2 SLC25A2 ADAMTSL4 ACER2 ADNP LTBP1 ITPR2 POT1 TGM5 SBNO1 FBXL17 ZNF182 JARID2 ZNF281 DLC1 DIP2B AKAP9 CLCA2 DDC XPO1 CAPN6 RSPH10B2 VPS13D MLLT10 MORC4 UBFD1 NSUN7 MAGI3 CD3D CHST3 SLC38A8 PFKFB3 B4GALT5 ATP8A1 BTG1 RBBP6 B3GALT5 GPR22 NEB GPR137C KCNS1 LHFPL4 RBL1 LATS2 ADORA3 CLASP1 SETD4 H3-3B E2F3 RNGTT MPLKIP TRIM59 FAM184A APBB1IP FLI1 USP45 HELZ2 SCAND1 EXOC8 USPL1 RHOT1 CYP2E1 SCUBE3 EVI5 CBLB GPD2 OSBPL7 CLCN5 SPECC1 FAF2 CNTN1 DNAJB13 ZFP37 STEAP2 PDE6A LRBA RAG2 NCOA2 RBM47 LEF1 FBXO40 PRDM10 DISP2 ANGPTL3 ASB6 PRR14L LATS1 DUSP2 ECM2 ALG8 RB1CC1 CTIF ADRA1A ASCC3 SCAPER RELB APAF1 ZFP36L1 RBM39 HMMR PCM1 CCDC141 C16orf96 EPHA2 HOXC9 PPP1R10 ALOX12 MTMR11 ZNF217 ATP11C BRD2 CLEC2D AFF3 CELF3 SELE UBQLN2 EAF2 ZKSCAN1 MYL2 DCUN1D1 C20orf144 ARRB1 TMEFF2 PLXNA2 TATDN1 SLC10A1 FZD7 GRK1 TSHZ1 CCR7 BCL9 TRIM2 ANKEF1 AGO4 CCDC107 STYK1 ARPP21 DIS3L CEACAM19 PHEX KIF24 DDHD1 SLC9B1 THSD7B SOCS6 LIN54 IFT80 PTPRC WDR47 AGO3 FDXACB1 CD5 ATXN2 LGMN SHCBP1L CCHCR1 CALD1 LRCH3 AWAT2 BDP1 EXTL1 RNF111 LILRB4 HTT BRPF1 KLF6 PNRC2 CPEB2 CEP350 NCMAP HMGCLL1 RASA1 GPR63 MOB3C CASS4 TRIM36 NFKBID CBFA2T2 TFG SLAMF9 ACTB GPR107 DTNB EXOC6B STAU1 DEPDC5 TMEM67 DCUN1D4 NAB1 FGD4 DUSP11 ANAPC10 HSPA1A FTCD SNAPC3 MPZL2 GATA5 TRPM5 MTF1 PDK4 LSM12 DFFA APEX2 TMEM116 HERC2 RPTOR PCNA MORC3 CNTROB IQCB1 NDUFA12 ARF6 ASXL1 FANCC FAM161B ITGA8 SMAD7 TAF15 ADRA2B UNC80 XYLT1 PLN ADCY3 MORN1 PLEK LRRC18 FGF9 CCNG2 DPYSL5 CPNE3 DSE PRKCE STON2 IRAK4 RHOB WDR33 ARHGAP26 OSBPL3 MGAT4C PEX13 BLNK BCAP29 DOK6 ABCC1 ASPA FOXN2 TPST1 ZC3H3 GJE1 NOX4 PWWP2A UGT1A1 MADD AGMO SLC38A12 FAM220A SOS1 HACE1 SLC35E2B RFC1 SEC23A WSB2 TAF7 SETD2 ZNF142 DGKH ARL4C APC MEI4 PSMD14 SLC9A8 NRXN2 MAMDC4 TMEM204 TMEM87A ZFX GJC1 RPGRIP1L CD46 IGF2R ZMIZ1 PGGT1B SLC1A7 MAOA AHNAK WT1 NRP2 DOCK4 LEMD3 PUM1 CPA6 TFEB MYOM2 SLC6A8 LOC124904660 RPS6KA3 CHRNA1 AP1G1 NCOA3 WIPF2 ADAMTS2 ARVCF SRPK1 ZZEF1 SNX29 PFN2 TMEM88 PPFIA2 MFSD8 SCX TPD52 ZBTB21 ZFHX3 NUMB KREMEN2 KHSRP LARP1 SMCHD1 EXPH5 CNOT2 CNIH4 PPIL4 ATF3 SECISBP2 SLMAP CTRC ANKRD12 RUFY3 NNAT SYNC KDM2B STT3A AMELX ESR2 SEMA6A WNT11 GGA3 RIN2 TNFRSF11A CCDC78 ABHD1 HSPA14 GTF2A1 LIN7C SCMH1 GABPB2 RALGAPA1 RIPPLY3 SPEN A4GALT HOXC4 SP3 FRMD4A MTMR2 GPM6B TRMT10A TPH1 NLGN3 ZNF703 AQP7 RRAGD ETS2 PDE8A TYR KDELR3 WDR35 PCF11 TFAP2C BACH2 ULBP1 VGLL4 RABGAP1L NINL ANGPTL7 AGBL4 CDIP1 MANEAL SLC7A11 PNPLA3 PSMA3 GK5 GGN CAMK1D TOR2A SLC45A4 DOCK11 PTPN22 YME1L1 MERTK MEGF11 PANK2 NANOG SLC28A3 CREBRF FSD1L WDR17 RBM12 SLCO6A1 PARP9 DUSP23 PALB2 XRN2 SLC15A1 TESC RANBP2 ZNF385C ESCO2 AKT2 ANGPTL1 IKZF5 PRRT1 MCIDAS GCNT7 CCL3 EMC1 MPV17L SLC39A10 RFT1 STX19 CDK13 GPR151 C8orf89 GFM2 UBE2H KCTD12 LOXL3 AQR SACS SLC4A4 GCM1 PTPRO UNC5A ZNF444 HSP90AA1 APTX CCDC50 PDLIM5 SOAT2 ZEB1 GGTA1 XIAP RELL1 PSPC1 LRRC17 ALDH8A1 GRB14 RNF121 CRX TMEM120B CYFIP1 HEG1 THEMIS POLD3 EPC1 TRIM63 PI4K2B COL22A1 ZDHHC19 ATF7IP ATAD2B TOB1 NIPAL4 TAS1R3 ATRX GCOM1 U2SURP CD160 MYO18A TMEM68 TC2N PTPRR LRCH1 FOXJ3 KDM6B RAPGEF2 NSUN6 TMEM278 SGMS1 ASPHD1 TBC1D1 JAM2 MYO9A CD24 NCOA1 BRWD3 ELF5 MAPRE1 ANGPT2 GPN1 VPS8 KLF3 SEMA6D LZTFL1 SETD1B CD8A REL FOXJ2 CP HIPK2 TAF3 PHRF1 DCBLD1 EP400 PLEKHF2 NR3C1 NOTCH1 MISO1 PRSS12 ARHGAP5 EFR3A IL11 SNX5 TAB3 PDE7B ZNF287 SLC23A1 VSX2 FNDC9 SGSM3 FGL1 OTUD1 MYPOP PI15 ZFYVE16 MAFF NAPG XRN1 SECISBP2L INPP4A DNAJC1 CD22 TGM4 CYLD TGFBR1 CYP51A1 TG PDE4D SNX13 PTEN NXT2 BCL11A SYTL4 SNTG1 MT-ND3 CUX2 GLRA3 INVS PDSS2 KRAS DNAJB9 TTYH1 JAK1 CEP170 SPATA2 ORC3 CA10 NKAIN3 FRYL BRIP1 TAF13 SH3GL2 IL2RB C4orf50 PAFAH1B1 SESN3 DISC1 RBP7 MUC6 SFMBT1 AKAP11 ACSS3 MAP4K3 RABGAP1 FOSB CACNB3 ZFR AGFG2 TAOK1 CCDC77 ESR1 SERPINB13 C2CD3 NR2C2 GREB1 ABCA4 TMC5 ARL5B PLK4 HERPUD1 GHR STARD9 PNPLA1 MYO1B NRIP2 ARHGAP31 RAB3C MAST2 RNF214 MGA SLC43A2 BMP8B PAN3 WDR25 STARD8 FBXW7 HES7 ARRDC3 PFKFB2 WDR31 PCMTD1 GRAMD1B SBF2 ZNF622 SLC8A1 FAM228B CASP8AP2 FOXP1 MAP3K4 HMCN1 TEAD3 RC3H2 RASL12 LRP6 CATSPERG CD247 ELP4 C5AR2 FXYD2 SLC18A1 RASGRP1 GPBAR1 EIF4G3 ACBD5 LCA5L EGFR CALM3 AP1S3 MRPS2 DUSP1 ASH1L IRF4 SWT1 PPP1R15A TOMT CSDC2 PLCXD1 SCYL2 ISG15 ARHGAP24 CDKN1B RNPC3 EGFL6 C1orf167 CIMIP5 DCUN1D3 TCF20 RSRC2 PLA2G2D ECT2L ZNF407 MIPOL1 RINT1 GMEB2 ARID4B MYH8 PKN2 AHRR RLIM UBE2F DYNC1H1 MYSM1 CSTF3 VEPH1 CDC27 NCOA6 MYH7B SPTY2D1 DPY19L3 DYRK1A PANK3 TNIP1 CORO1C DTWD2 RAB9B SDC4 GRK4 RAB34 CHIC2 NUP214 MED6 ZNF488 LRP4 IQSEC1 HSD17B14 ACMSD BTG2 STK3 ENTPD1 NDST4 IFNAR1 TTC23 TP53INP2 LRRC8D HOOK3 ULK4 EIF2AK4 PTK6 CHML UTRN DGKG SLC6A20 MIS18BP1 TRRAP PRAMEF8 WIPF1 FAU ANKRD61 DUSP5 C8orf34 PLEKHG3 ALDH1L2 SMARCC2 USP16 FCGBP NR6A1 TXNDC9 HPGDS MED14 COPS2 CHD7 SLC16A4 AKAP19 ZC3H12C PUS10 MAF CD81 SEC61G LPP IGF2BP1 ZFP30 CTSC THSD4 GRIK2 MAN1A2 AUH AFF4 CDNF ZNF282 ASPN MAST4 SCARA5 SLC39A5 TAF9B C3orf18 CCDC63 MTM1 CBLN3 SPAG6 ATXN7L1 IFT46 CAMK2D KLHL15 PHLDA1 RNF207 SGSM1 RPRD2 SYNJ1 FAM229B HSD17B13 EZH1 SCRN1 CXCL2 SLC29A3 SEC14L4 KRTAP3-2 MTOR NTNG2 RBM27 RARG NAPA BCORL1 CTDSPL2 RPH3A TNRC18 INPP5D XPR1 KPNA1 B3GNT9 TNFAIP6 FRMD5 EPHA1 PRLR MTMR10 WDR75 JPH4 LEAP2 TULP2 ACSM3 SLC26A2 WASL RORA RICTOR CCL24 STRN3 SRCAP WNT2B FYCO1 GLA DAB2 CR2 NFAT5 ERC1 PARP14 MSL2 CSNK1G3 FMR1 HAS3 HLX NLRC4 GPATCH2L INO80D RB1 ZNF451 SLC1A3 SVOPL RFX3 LYST ORC4 TLK2 TBC1D12 STAM IL7R ENO4 MAP3K8 CDO1 TMEM156 CD47 FANCL TMF1 HSD11B2 PRKCQ MLXIPL IMMP2L CRYBA2 AUTS2 SRPK3 SEMA4D SLC37A2 SCFD2 KLF2 MYNN FBXO30 PRSS55 SH2D4A REN TMEM87B DCAF17 CHRNA2 ALG9 KLF7 PUM2 KLHL20 CSNK1G1 TMEM170A IGF2BP3 NAPB DLG1 YWHAZ METTL21C CNOT6 PHF8 MRAP2 ZBTB7A RTTN SLC6A18 GLDN PLAG1 NEK6 SMARCA5 MEX3B ZBTB6 NAV2 CXADR ARIH1 LRRC58 SFI1 FANCE ALMS1 PLA2R1 C12orf56 ZFR2 ATF2 PPM1H FAM124B LRRC8C MIER1 MAD1L1 DCLRE1C ZNF277 BCAS3 BEND6 BRWD1 RBM11 ZNF518A STARD6 TPK1 POU2F2 CCR5 BEND4 ATG16L1 SSH1 UBE2W GSTM2 POLG2 PTPN5 BRAF CCDC6 MAP3K1 SMG6 IFRD1 HIF1A PDXDC1 PHF20 PIAS4 MIER3 RGS1 SNX30 MAP3K12 FBXL18 RBM14 LRSAM1 KDM4C JUNB NPPC FBXW11 CMKLR1 BIRC3 ACER1 ONECUT3 TMEM44 NPR2 GAS7 TLR1 LETM2 ITGB1BP2 STARD4 DPY19L4 PAQR3 ZNF274 THRAP3 IPO8 TCF4 UBA6 PLD5 HOXB1 PARP11 ATP7A KIF14 ARHGEF15 GHRH PPP4R1 NFXL1 CLCN6 UBR3 SMARCA2 RETN MMP12 IER5 VPS4B ATRN USP6NL TNFSF9 GDF15 PRRC2C PIK3CG TAOK3 ZMYM4 SLC24A4 BMF PSME4 SERINC4 IL17C GATAD2B TSPAN7 UPRT OSGIN2 NUP210L FZD5 TMEM131 ABCC10 FAF1 PDS5B QTMAN THADA CEP89 RRAGC TTLL13 AZIN1 CASZ1 GPNMB TMTC3 LUC7L2 ATP10B ELOVL5 DNAJC24 PRODH2 EXOC4 LRRK1 CGN PPIP5K1 LOXL4 RNF135 XPO4 PRDM15 FCHSD2 SPEG SLC26A3 EHF BHMT2 CNTD1 GNAQ P2RY4 RNF20 ZFAT TRIP11 ETV3 TRHR FCER2

Column: 41375_2024_2456_MOESM4_ESM.xlsx-AML_genes_miR-196b_targets-Unnamed_4
Genes (33): RBM26 IPO8 EPHA7 MLF1 RDH10 MXD1 WDR75 CPSF7 EPC2 DCP1B MAP2K6 ANAPC5 IKZF1 PRELID2 PRDM2 RPRD2 TAF5L TRIB1 ENOX2 CDKN1B PHC2 HOXA7 MDM4 OSBPL3 SLC9A6 HNRNPM HOXA1 LRRFIP1 TMEM184C SPTSSA RRAGD PRPF8 RALB

Column: 41375_2024_2456_MOESM4_ESM.xlsx-AML_genes_miR-196b_targets-Unnamed_6
Genes (44): TFAM GEM TFDP2 HNRNPA1 LEPROTL1 ELOVL7 ERI2 AAK1 TRIM13 SPRYD4 SPATS2 NARS1 PTBP2 COIL R3HDM1 PLAGL2 PIP4K2A ABHD10 CANX CSNK1G3 RAB11FIP2 STRBP POU2F1 TBPL1 FUT8 IKZF5 POLA1 SPIDR HNRNPD RBM8A DNA2 POLR1B ANXA1 ZKSCAN5 SAV1 BRAF ZCCHC9 LANCL1 DPY19L4 PTGR1 JAGN1 CDK14 ARL15 CDK12

Column: 41375_2024_2456_MOESM4_ESM.xlsx-GSEA_OCT_Leading_Edge_Genes-Unnamed_6
Genes (152): LUC7L3 THAP12 CELF4 SCUBE3 CBFA2T2 ZHX2 DPYSL3 ELP4 HOXA7 CACNB3 SRPK2 SCNN1A SULF2 CDKL5 HS3ST1 TRERF1 HNRNPLL EIF4A1 TMEM127 PLXNA2 PDE4D H2BC1 SAT1 ZNF366 RCOR1 ATP13A3 HCAR3 CREBZF DUSP10 SLC4A4 MNT LIN54 NRAS ZRANB1 CHD2 PTPN1 ATP1B1 LRMDA HIPK1 EP300 CARS1 MBNL1 MTRF1L CEP15 ZBTB20 ZNF296 TLE3 AGBL2 TSNAX ZBTB10 SCN3A GEMIN7 PELP1 PROKR2 WDR33 BCL2 P2RY10 PLSCR2 FBXW7 FGFR3 E2F3 SRSF6 SEMA6A CELF2 PKP4 YRDC VPS37A CLN5 NFYB MECOM ADNP2 SH3BGRL VAMP2 MBD5 FOXP1 MCTS1 LYRM1 TTBK2 PIM2 ALDH1A2 REST DCUN1D3 TMEM178A OMG CUX1 CPNE1 NME3 HNRNPA0 HOXC4 DHRS4 SOX5 KCTD5 EVA1C EIF4E FOXP2 ATP2B1 NFIB SATB1 NDRG2 CNTF HOXB4 EYA1 FOXN3 PEPD IMMP1L YTHDC2 FDX2 SREK1 GARRE1 CCDC116 ARF3 TP53INP2 NLK POLG2 ASAH1 RPA2 AMMECR1 ZEB1 NCOA3 KLHL11 NFIA USP28 SYNE2 ZFPM1 H3-3B KBTBD8 SCAF4 SLC44A1 NDST4 GALNT12 RARB PLAG1 DLGAP4 CIAO1 SRSF1 MAP4K5 MAF CD36 INPP4A CDC42EP3 CHML BAZ1A LY6G5B BEND4 CREB5 LMO1 AGRP CHD9 NSD1 MARCKSL1 C1orf122 AMIGO3

Column: 41375_2024_2456_MOESM4_ESM.xlsx-GSEA_OCT_Leading_Edge_Genes-Unnamed_12
Genes (157): LCOR SLC24A3 RCAN1 ATP1B2 LETM2 ATF7IP HOXA5 KCNJ13 THRA NSMCE3 SEC22A SKIL HDAC9 ITPR3 GUCA1A GPR85 C1orf122 FCHSD1 DIP2B SREBF2 MITF CDK2 HORMAD2 NIN ITSN1 PTEN TSPYL2 FOXP1 YRDC LRCH4 RHOB H2BC3 ZFC3H1 TRPS1 IRAK1 CCND1 REL ALDH1A1 EGLN3 RHOBTB1 DGKG PPP2R3A MAP2K6 NEDD4 BTK HPCAL4 HOXA3 ZSCAN20 STAG1 TRAF3IP2 ACBD4 EGR2 TSNAX CRACR2B ADNP RHOBTB2 KLF12 UQCC2 DLGAP4 SPTY2D1 NXT2 H2BC14 JARID2 PFKFB1 HOXA10 DLL3 TSPAN13 DYNLT5 NEIL3 LYN PROKR2 ZBTB20 LIPG ZHX2 PDE4D DOK3 SESN3 CSRNP3 UBE2S H2AC21 NUFIP2 SRF PAX6 ING1 GCM1 LMO4 C2CD5 HIVEP3 KIF13A NR6A1 PMEL UTP18 GPR4 THAP2 NFYB SPIB OPA3 BCO2 ZNF428 MID1 MAF SLC7A11 H3-3B NFIX H2AC25 DUSP6 CD180 DMD ZFX NFIA PBX1 SKIDA1 SLC25A35 E2F3 ID3 PLEKHA6 ZEB2 CDC42EP3 POU2F1 SLC25A12 TBXAS1 ADORA2A PRDM10 ATP6V0C PIM2 FAM117A SOX5 TCF12 MBIP SCML4 TTI2 CPD PHC2 ITPRIP LPL KCTD4 NUDT3 MTUS1 PRRC2A CSMD3 TP53INP2 PDGFRB LLGL2 TSC1 GAB2 CADM1 H2AC20 BEND4 ASXL1 PPP1CC CRYZL1 CITED2 CEP41 SH3BGRL TCF4 NRXN1 BCOR
